Gene lists read by software from the paper's tables and supplementary files (Rummagene). Names were converted to human gene symbols, whatever the organism studied; row order is not kept.

Genes (44): ATF5, BCAP31, BCL2, BST2, CCL3, CCND1, CD320, CD53, COX5A, CXCR4, DUSP2, EEF1B2, EGR1, EIF2AK4, EIF3M, H1-2, HSP90AB1, IGF1, IL6ST, ITGB7, JUNB, LAMP5, MS4A1, MYC, NEB, NFKBIA, NOP53, NPM1, NSD2, PDIA2, PIM1, PPP1R10, PSMA7, RACK1, RGS1, RHOB, SEC11A, SQSTM1, SRP9, SSR3, TIMP2, TNFRSF17, TSC22D3, UQCRH
Column: 12276_2022_884_MOESM10_ESM.xls-Supplementary_Table_9-Supplementary_Table_9_The_CoMMpass_dataset_validation; 12276_2022_884_MOESM9_ESM.xls-Supplementary_Table_8-Supplementary_Table_8_TaqMan_Low-Density_Array_validation
Caption: 44 genes (Supplementary Methods) and analyzed their expression in an independent replication set of **9**  Supplementary Table 9

Genes (64): ADGRE5, ALCAM, ANXA1, APP, BAG6, CADM1, CCL3, CCL3L1, CCL5, CD22, CD6, CD69, CD86, CD96, CD99, CLEC2B, CLEC2D, FCER2, FLT3LG, GAS6, GRN, GZMA, HLA-A, HLA-B, HLA-C, HLA-DMA, HLA-DMB, HLA-DOA, HLA-DOB, HLA-DPA1, HLA-DPB1, HLA-DQA1, HLA-DQA2, HLA-DQB1, HLA-DRA, HLA-DRB1, HLA-DRB5, HLA-E, HLA-F, ICAM1, ICAM2, IFNG, IL16, IL18, ITGB2, LCK, LGALS9, MDK, MIF, MPZL1, NAMPT, NCAM1, NECTIN1, PECAM1, PTPRC, RETN, SELPLG, SEMA4A, SEMA4D, SEMA7A, SIGLEC1, THBS1, TNF, TNFSF13B
Column: 12276_2022_884_MOESM13_ESM.xls-Supplementary_Table_12-Unnamed_2
Caption: the MM group than in the control group (Supplementary Fig. 10a and Supplementary Table **12**)  Supplementary Table 12

Genes (57): ALCAM, CADM1, CAP1, CCR1, CD22, CD226, CD28, CD36, CD4, CD44, CD47, CD55, CD6, CD72, CD74, CD8A, CD8B, CD96, CD99, CTLA4, F2R, FLT3, FPR1, FPR2, HAVCR2, ICAM1, ICAM2, INSR, ITGAL, KLRB1, KLRC1, KLRC2, LILRB1, LRP1, MERTK, MPZL1, MRC1, NCAM1, NCR3, NECTIN1, NUCLEOLIN, PECAM1, PILRA, PLXNB2, PLXNC1, PTPRC, SDC1, SELL, SORT1, SPN, TLR4, TNFRSF13B, TNFRSF13C, TNFRSF17, TNFRSF1A, TNFRSF1B, VCAM1
Column: 12276_2022_884_MOESM13_ESM.xls-Supplementary_Table_12-Unnamed_3
Caption: the MM group than in the control group (Supplementary Fig. 10a and Supplementary Table **12**)  Supplementary Table 12

Genes (27): ADGRE5, ALCAM, APP, CD22, CD6, CD86, CD96, CD99, CRYGC, FCER2, FLT3, GRN, IL16, IL1A, ITGB2, LCK, MIF, MPZ, NAMPT, NCAM1, PECAM1, PTPRC, SELPLG, SEMA3F, THBS1, TNF, TNFSF13B
Column: 12276_2022_884_MOESM13_ESM.xls-Supplementary_Table_12-Unnamed_8
Caption: the MM group than in the control group (Supplementary Fig. 10a and Supplementary Table **12**)  Supplementary Table 12

Genes (2387): A1BG, AASDHPPT, ABCB9, ABCE1, ABCF1, ABHD17A, ABHD5, ABI2, ACADM, ACAP2, ACAT1, ACBD3, ACBD6, ACTG1, ACTN4, ACTR2, ACTR3, ADA2, ADAM10, ADAR, ADD3, ADGRE5, ADH5, ADNP, ADPGK, ADSS2, AFF4, AFTPH, AGO2, AGO3, AHCTF1, AHCY, AHCYL1, AHNAK, AHSP, AIDA, AIF1, AIG1, AIM2, AIMP1, AIP, AK2, AKAP1, AKAP13, AKAP19, AKAP8L, AKAP9, AKIRIN1, ALAS2, ALDH1L2, ALDH9A1, ALDOA, ALG13, ALG2, ALG3, ALKBH7, ALYREF, ANAPC5, ANKRD11, ANKRD12, ANKRD13D, ANKRD17, ANKRD28, ANKRD36, ANKRD36C, ANKRD37, ANKRD44, ANP32A, ANP32B, ANP32E, ANTKMT, ANXA1, ANXA11, ANXA2, ANXA5, AP1S2, AP3B1, AP3D1, APEX1, APH1A, APOL6, APPL1, AQP3, ARCN1, AREG, ARF1, ARF6, ARFGAP3, ARGLU1, ARHGAP21, ARHGAP4, ARHGAP45, ARHGAP5, ARHGDIA, ARHGDIB, ARHGEF12, ARHGEF2, ARID1A, ARID1B, ARID2, ARID3A, ARID3B, ARID4B, ARID5A, ARID5B, ARIH1, ARIH2, ARL14EP, ARL4A, ARL4C, ARL5A, ARL6IP4, ARL6IP5, ARMCX3, ARPC1B, ARPC2, ARPC3, ARPC5, ARPC5L, ARPP19, ARRDC3, ARV1, ASCC3, ASH1L, ASNS, ASXL1, ATAD2, ATF3, ATF5, ATF6, ATF6B, ATF7IP, ATG12, ATG2A, ATG3, ATIC, ATL3, ATM, ATOSA, ATOX1, ATP11B, ATP1A1, ATP1B1, ATP1B3, ATP2A2, ATP2A3, ATP2B1, ATP5F1A, ATP5F1B, ATP5F1C, ATP5F1D, ATP5F1E, ATP5IF1, ATP5MC1, ATP5MC2, ATP5MC3, ATP5ME, ATP5MF, ATP5MG, ATP5MJ, ATP5MK, ATP5PB, ATP5PD, ATP5PF, ATP5PO, ATP6AP1, ATP6V0B, ATP6V0E1, ATP6V1F, ATP6V1G1, ATP8B2, ATRX, ATXN1, ATXN10, ATXN2, ATXN2L, ATXN7L3B, AURKAIP1, AVEN, AZGP1, B3GAT3, B4GALT1, B4GALT3, BACH1, BAG1, BANF1, BASP1, BAZ1A, BAZ1B, BAZ2A, BAZ2B, BBC3, BBLN, BBX, BCAP31, BCAS2, BCL11A, BCL2, BCL2L11, BCL7C, BCLAF1, BDP1, BEX2, BEX3, BHLHE41, BICD1, BIRC6, BLOC1S6, BLVRB, BMI1, BMP6, BMP8B, BMS1, BNIP2, BOD1L1, BPNT2, BPTF, BRAF, BRD10, BRD2, BRD4, BRD7, BRI3, BRI3BP, BRIX1, BRK1, BROX, BRWD1, BST2, BTAF1, BTBD3, BTF3, BTF3L4, BTG1, BTG2, BTG3, BUB3, BUD23, BZW1, C11orf24, C11orf58, C11orf96, C12orf57, C15orf40, C15orf61, C19orf53, C1GALT1C1, C1QBP, C1orf122, C1orf21, C1orf35, C1orf56, C21orf91, C6orf62, C6orf89, C9orf78, CA1, CA2, CACYBP, CADM1, CADPS2, CALM1, CALM2, CALR, CALU, CAMK1D, CAMK2D, CAMLG, CAND1, CANX, CAP1, CAPN2, CAPNS1, CAPRIN1, CAPZA1, CARHSP1, CARMIL1, CARS1, CASP1, CASP10, CASP8, CAST, CAV1, CBR1, CBX3, CBX4, CBX5, CBX6, CBX7, CCAR1, CCDC107, CCDC112, CCDC14, CCDC144A, CCDC32, CCDC34, CCDC47, CCDC50, CCDC59, CCDC6, CCDC71L, CCDC82, CCDC85B, CCDC88A, CCDC88B, CCDC88C, CCDC90B, CCL3, CCL5, CCNB1IP1, CCND2, CCNDBP1, CCNH, CCNI, CCNL1, CCNL2, CCNQ, CCNY, CCPG1, CCSAP, CCT2, CCT3, CCT4, CCT5, CCT6A, CCT7, CCT8, CD151, CD164, CD200, CD27, CD2AP, CD320, CD38, CD3D, CD44, CD46, CD47, CD48, CD52, CD53, CD55, CD58, CD59, CD63, CD69, CD74, CD79A, CD99, CDC37, CDC42, CDC42SE1, CDC42SE2, CDC5L, CDC73, CDK12, CDK13, CDK14, CDK2AP2, CDK4, CDKN1A, CDKN1B, CDKN2A, CDKN2C, CDV3, CDYL, CEBPB, CEBPZ, CELF1, CELF2, CENPC, CENPF, CENPX, CEP128, CEP350, CEP57, CEP97, CERK, CERS2, CERT1, CFAP298, CFAP68, CFAP97, CFL1, CFL2, CFLAR, CHCHD1, CHCHD10, CHCHD2, CHD1, CHD2, CHD4, CHD6, CHD7, CHD9, CHID1, CHML, CHMP2A, CHMP5, CHORDC1, CHST15, CIB1, CIP2A, CIRSR, CISD1, CKS2, CLDND1, CLIC1, CLINT1, CLK1, CLK4, CLNS1A, CLPTM1L, CLTA, CLTB, CLTC, CMSS1, CNBP, CNDP2, CNIH1, CNIH4, CNOT2, CNOT6L, CNOT9, CNPY3, CNTRL, COA1, COA4, COA6, COBLL1, COMMD4, COMTD1, COPA, COPB1, COPB2, COPE, COPRS, COPS2, COPS9, COQ8A, CORO1C, COTL1, COX14, COX20, COX5A, COX5B, COX6C, COX7A2L, COX7B, COX7C, COX8A, COXFA4, CPEB4, CPNE3, CPNE5, CRBN, CREB3L2, CREBBP, CREBRF, CREBZF, CREG1, CRELD2, CRIPT, CRTAP, CRYBG3, CSDE1, CSK, CSKMT, CSNK1A1, CSNK1E, CSNK1G2, CSNK1G3, CSNK2A1, CSRNP1, CSRP1, CSTB, CTAG2, CTBP1, CTCF, CTDNEP1, CTHRC1, CTNNB1, CTSA, CTSC, CTSD, CTSH, CTSS, CTSW, CTSZ, CUL3, CUL5, CUTA, CUX1, CXCR4, CXXC5, CYBA, CYBC1, CYCS, CYSLTR1, CYSTM1, CYTIP, DAD1, DAP3, DARS1, DAZAP1, DAZAP2, DBI, DCAF13, DCAF8, DCTN3, DCUN1D5, DDB1, DDHD1, DDIT3, DDIT4, DDT, DDX10, DDX17, DDX18, DDX21, DDX24, DDX39A, DDX39B, DDX3X, DDX3Y, DDX42, DDX46, DDX5, DDX6, DECR1, DEGS1, DEK, DENND1B, DENND2C, DENND3, DENND5B, DERL1, DERL3, DHX36, DHX9, DIAPH1, DIDO1, DKC1, DLG1, DMAC1, DMTF1, DNAJA1, DNAJB1, DNAJB11, DNAJB14, DNAJB6, DNAJC1, DNAJC10, DNAJC19, DNAJC21, DNAJC7, DNASE2, DNM1L, DNMT1, DNTTIP2, DOCK8, DPEP1, DPP7, DRAP1, DST, DTWD1, DUS1L, DUSP1, DUSP2, DUSP22, DUSP5, DUSP6, DUT, DYNC1H1, DYNLL1, DYRK1A, E2F1, ECI1, ECPAS, EDEM1, EDEM3, EDF1, EDNRB, EEF1A1, EEF1AKMT2, EEF1B2, EEF1D, EEF1E1, EEIG1, EFHD2, EGR1, EHBP1L1, EHMT1, EID1, EIF1AX, EIF1B, EIF2A, EIF2AK2, EIF2AK3, EIF2AK4, EIF2S1, EIF2S3, EIF3A, EIF3B, EIF3D, EIF3E, EIF3F, EIF3G, EIF3H, EIF3I, EIF3J, EIF3K, EIF3M, EIF4A1, EIF4A2, EIF4A3, EIF4B, EIF4G1, EIF4G2, EIF4G3, EIF5, EIF5A, ELF2, ELK4, ELL2, ELOB, ELOC, ELP2, EMB, EMC2, EMC3, EMC7, EMD, ENDOG, ENO1, ENSA, ENY2, EP300, EPB41, EPC1, EPHX2, EPM2AIP1, EPN1, EPRS1, EPS15, ERAP2, ERBIN, ERC1, ERG28, ERGIC1, ERGIC2, ERGIC3, ERN1, ERO1A, ERP29, ERP44, ESRRA, ETF1, ETFA, ETFRF1, ETNK1, EWSR1, EXOSC5, EZH2, EZR, FAABTP, FAAP20, FAF1, FAF2, FAM111A, FAM120A, FAM133A, FAM133B, FAM13A, FAM162A, FAM174C, FAM3B, FAM3C, FAM50A, FAM53C, FAM89B, FAU, FBH1, FBP1, FBXO11, FBXO22, FBXO33, FBXW7, FCER1G, FCGR2B, FCHSD2, FCRL2, FCRL5, FCRLA, FDPS, FECH, FGFR1, FGFR3, FH, FHL1, FIBP, FIS1, FKBP11, FKBP14, FKBP5, FLNA, FMC1, FMNL1, FMR1, FNBP4, FNDC3A, FNDC3B, FNIP1, FNIP2, FOS, FOSB, FOXN3, FOXO3, FTH1, FTL, FUBP1, FUNDC2, FUS, FXR1, FYTTD1, G3BP1, G3BP2, GAB1, GADD45A, GADD45B, GADD45GIP1, GAGE2A, GALK2, GALNT1, GALNT2, GAMT, GANAB, GAPDH, GART, GAS2, GAS6, GATAD1, GCC2, GDI2, GGH, GGNBP2, GHITM, GIGYF2, GLCCI1, GLG1, GLO1, GLRX2, GLRX5, GLS, GLUL, GM2A, GMNN, GMPS, GNAI2, GNAS, GNB1, GNB2, GNG5, GNG7, GNL1, GNL3, GNLY, GOLGA2, GOLGA4, GOLGA8A, GOLGA8B, GOLGB1, GOLIM4, GOLM2, GOLPH3, GON4L, GPAA1, GPANK1, GPATCH2, GPATCH4, GPBP1, GPR155, GPR160, GPRIN3, GPSM3, GPX1, GPX4, GRB2, GRHPR, GRINA, GRK2, GRK6, GRSF1, GSPT1, GSTO1, GTF2A2, GTF2B, GTF2I, GTPBP4, GTPBP6, GTSF1, GUK1, GYPA, GYPB, GYPC, H1-10, H1-2, H1-4, H2AC11, H2AC6, H2AJ, H2AZ1, H2AZ2, H2BC11, H2BC15, H2BC18, H2BC21, H2BC5, H3-3A, H3-3B, HACD3, HAGH, HAPSTR1, HAT1, HAX1, HBA1, HBA2, HBB, HBD, HBM, HBP1, HCLS1, HCST, HDAC9, HDGF, HDLBP, HEBP2, HECTD1, HELLS, HELZ, HEMGN, HERC1, HERC2, HERC5, HEXA, HEXIM1, HGF, HIGD2A, HIKESHI, HINT1, HIPK1, HIPK2, HLA-A, HLA-C, HLA-DPA1, HLA-DPB1, HLA-DRA, HLA-DRB1, HLA-E, HLA-F, HLTF, HM13, HMCES, HMGB1, HMGCS1, HMGN1, HMGN3, HMGXB4, HNRNPA1L2, HNRNPA2B1, HNRNPA3, HNRNPAB, HNRNPC, HNRNPD, HNRNPDL, HNRNPF, HNRNPH1, HNRNPH3, HNRNPK, HNRNPL, HNRNPM, HNRNPR, HNRNPU, HNRNPUL1, HOMER3, HP1BP3, HPF1, HPRT1, HPS4, HRAS, HSD17B12, HSP90AA1, HSP90AB1, HSP90B1, HSPA13, HSPA1A, HSPA1B, HSPA4, HSPA5, HSPA8, HSPA9, HSPD1, HSPE1, HSPH1, HTATSF1, HUWE1, HYOU1, IARS1, IARS2, ICE2, ID1, ID2, ID3, IDH3A, IDH3G, IDS, IER2, IER3, IER5, IFI16, IFI27, IFI35, IFI44L, IFI6, IFIH1, IFITM1, IFNAR1, IFNGR1, IFRD1, IFRD2, IFT57, IGF1, IGL, IGLL1, IK, IKZF1, IKZF3, IL16, IL2RG, IL5RA, IL6R, IL6ST, ILF2, ILF3, IMMT, IMP3, IMP4, IMPDH2, ING5, INPP4A, INSR, INTS11, INTS6, IPO7, IPO9, IQCB1, IQGAP1, IQGAP2, IRAG2, IRAK1, IREB2, IRF1, IRF2BP2, IRF3, IRF4, IRF9, ISG15, ITGA4, ITGB7, ITM2A, ITM2C, ITPR2, ITSN2, IVD, JADE1, JAK1, JCHAIN, JMJD1C, JMY, JOSD1, JPT1, JTB, JUN, JUNB, JUND, KANK1, KANSL1, KAT6B, KATNBL1, KCMF1, KCNN3, KCTD20, KDELR1, KDM2A, KDM5A, KDM6B, KHDC4, KHDRBS1, KHSRP, KIAA0040, KIAA1217, KIF2A, KIF5B, KLF10, KLF13, KLF2, KLF3, KLF4, KLF6, KLF9, KLHL24, KLHL6, KLRB1, KMT2A, KMT2B, KMT2C, KMT2E, KNTC1, KPNA2, KPNA4, KPNB1, KRAS, KRR1, KRTCAP2, KTN1, LACTB, LAGE3, LAMP5, LAMTOR1, LAMTOR2, LAP3, LAPTM4B, LARP1, LARP4, LARS1, LAX1, LBR, LCOR, LCORL, LDHA, LDHB, LDLR, LDLRAD4, LENG8, LEPROT, LIMD1, LIMS1, LMAN1, LMNA, LMO4, LNPEP, LONP1, LPIN1, LRPPRC, LRRC58, LRRK1, LRRN1, LSAMP, LSM12, LSM2, LSM3, LSM4, LSM6, LSM7, LSM8, LST1, LTAP1, LTB, LTBP1, LTBP3, LTN1, LUC7L2, LUC7L3, LY6E, LY9, LYPLA1, LYPLAL1, LYZ, M6PR, MACF1, MACO1, MACROH2A1, MAFB, MAFF, MAGEA1, MAGEA3, MAGT1, MALSU1, MALT1, MAN1A1, MAN1A2, MAN2A1, MAN2C1, MAP2K2, MAP2K7, MAP3K1, MAP3K2, MAP4, MAP4K3, MAPKAPK2, MARCKS, MAT2A, MAZ, MBD2, MBD4, MBNL1, MCL1, MCM3, MCM4, MCM7, MCRIP1, MCRIP2, MCTP2, MCTS1, MCUB, MCUR1, MDFIC, MDH1, MDH2, MDM2, MDM4, ME2, MECP2, MED13, MED13L, MEF2A, MEF2C, MEF2D, MEIS2, MESD, METAP2, METTL26, METTL5, METTL9, MFF, MFN1, MFSD12, MGA, MGST3, MIA2, MIA3, MIB1, MICOS13, MIDN, MIER1, MINDY2, MINDY3, MIS18BP1, MKI67, MKKS, MKLN1, MKNK2, MLEC, MLLT3, MLLT6, MLXIP, MMP24OS, MOB1A, MOGS, MON2, MORF4L1, MORF4L2, MPC2, MPHOSPH10, MPLKIP, MRE11, MRFAP1, MRPL11, MRPL12, MRPL14, MRPL15, MRPL17, MRPL20, MRPL21, MRPL3, MRPL34, MRPL36, MRPL4, MRPL40, MRPL41, MRPL42, MRPL43, MRPL47, MRPL54, MRPL55, MRPL57, MRPL58, MRPS11, MRPS12, MRPS15, MRPS16, MRPS18B, MRPS21, MRPS25, MRPS34, MRTO4, MS4A1, MSI2, MSL3, MSN, MSRB2, MT-ATP6, MT-ATP8, MT-CO1, MT-CO2, MT-CO3, MT-CYB, MT-ND1, MT-ND2, MT-ND3, MT-ND4, MT-ND4L, MT-ND5, MT-ND6, MT2A, MTCH1, MTCH2, MTDH, MTHFD2L, MTLN, MTPN, MTR, MTREX, MTX2, MX1, MXD4, MXI1, MYADM, MYC, MYCBP2, MYEOV, MYG1, MYL12A, MYL12B, MYL4, MYO6, MZB1, MZT2A, MZT2B, N4BP2, N4BP2L2, NAA10, NAA15, NAA20, NABP1, NACA, NAMPT, NAP1L1, NAP1L4, NARS1, NASP, NAXE, NBDY, NBEA, NBEAL1, NBN, NCAM1, NCBP2, NCLN, NCOA2, NCOA3, NCOA7, NCOR2, NDFIP1, NDNF, NDUFA10, NDUFA12, NDUFA13, NDUFA2, NDUFA3, NDUFA5, NDUFA8, NDUFAB1, NDUFAF8, NDUFB1, NDUFB10, NDUFB11, NDUFB2, NDUFB3, NDUFB4, NDUFB5, NDUFB7, NDUFC2, NDUFS2, NDUFS3, NDUFS5, NDUFS6, NDUFS7, NDUFS8, NDUFV1, NDUFV2, NDUFV3, NEB, NEDD8, NELFCD, NELFE, NEMF, NENF, NFATC2IP, NFE2L1, NFIC, NFIL3, NFKB1, NFKB2, NFKBIA, NFKBID, NFKBIZ, NFX1, NGLY1, NHERF1, NHLRC3, NHP2, NIBAN1, NIFK, NIPA2, NIPBL, NIPSNAP2, NIT2, NKAP, NKAPD1, NKG7, NKTR, NME1, NME3, NOC2L, NOC3L, NOL7, NOL8, NOLC1, NONO, NOP10, NOP53, NOP56, NOP58, NPC2, NPEPPS, NPLOC4, NPM1, NPTN, NR1D1, NR1D2, NR3C1, NR4A1, NR4A2, NSA2, NSD1, NSD2, NSD3, NSL1, NSMCE3, NT5DC2, NTAN1, NTMT1, NUCKS1, NUCLEOLIN, NUDC, NUDCD2, NUDT16, NUDT22, NUFIP2, NUMA1, NUP153, NUP210, NUP50, NUP62, NXPE3, NXT1, OAS1, OCIAD1, ODC1, ODR4, OFD1, OGA, OGFOD3, OGT, OLA1, ORAI2, ORMDL1, ORMDL2, OSBP, OSBPL8, OSBPL9, OSER1, OST4, OSTC, OTUD1, OTUD4, OTUD5, OXLD1, OXR1, P4HB, PA2G4, PABPC1, PABPC4, PABPN1, PAGE5, PAICS, PAIP2, PAK1IP1, PAK2, PAPSS1, PARK7, PARP1, PARP14, PARP9, PAXBP1, PAXX, PBRM1, PBXIP1, PCBP1, PCBP2, PCF11, PCLAF, PCM1, PCMTD1, PCNA, PCNP, PCSK7, PDAP1, PDCD4, PDCD5, PDCD6, PDCD7, PDIA2, PDIA6, PDK1, PDLIM1, PDS5A, PDXK, PEBP1, PELI1, PER1, PERP, PET100, PEX2, PFDN2, PFN1, PGGHG, PGK1, PGM3, PGP, PGRMC1, PGRMC2, PHACTR1, PHB1, PHB2, PHC3, PHF1, PHF14, PHF19, PHF20L1, PHF3, PHF6, PHIP, PHLDA1, PHPT1, PIAS1, PIEZO1, PIGBOS1, PIGP, PIGT, PIK3C2A, PIK3R1, PIM1, PIM3, PIP4P1, PIP4P2, PITPNB, PJA2, PKM, PKN1, PKN2, PLAAT3, PLCG2, PLEC, PLEKHA3, PLEKHH3, PLK3, PM20D2, PMAIP1, PMEPA1, PMM2, PMVK, PNISR, PNN, PNP, PNPLA2, PNPLA8, PNPT1, PNRC1, POGZ, POLD2, POLE3, POLE4, POLK, POLR1D, POLR1F, POLR2A, POLR2B, POLR2H, POLR2J3, POLR2K, POU2AF1, POU2F1, POU2F2, PPA1, PPCDC, PPDPF, PPHLN1, PPIA, PPIB, PPIF, PPIG, PPIP5K2, PPM1G, PPM1K, PPP1CB, PPP1CC, PPP1R10, PPP1R12A, PPP1R14B, PPP1R15A, PPP1R15B, PPP1R2, PPP1R35, PPP2CA, PPP2R5A, PPP2R5E, PPP3CA, PPP4R2, PPP4R3A, PPP6R1, PPP6R3, PPTC7, PRDM1, PRDM2, PRDX1, PRDX3, PRDX5, PRDX6, PRELID1, PRKAR1A, PRKCB, PRKD2, PRKD3, PRKDC, PRKG1, PRKRIP1, PRMT1, PRP4K, PRPF38B, PRPF40A, PRPF8, PRPS1, PRRC1, PRRC2A, PRRC2B, PRRC2C, PRXL2C, PSENEN, PSIP1, PSMA1, PSMA2, PSMA4, PSMA5, PSMA7, PSMB1, PSMB2, PSMB4, PSMB7, PSMB8, PSMB9, PSMC3, PSMC5, PSMC6, PSMD1, PSMD11, PSMD13, PSMD14, PSMD2, PSMD4, PSMD8, PSME2, PSME4, PSMG2, PSMG4, PTAR1, PTBP1, PTBP3, PTCD3, PTCH2, PTEN, PTGES3, PTK2B, PTMA, PTP4A1, PTP4A2, PTP4A3, PTPN1, PTPN18, PTPN6, PTPN7, PUM1, PURA, PURB, PUS7L, PYCARD, PYCR2, PYURF, QKI, QPRT, QTRT1, RAB11FIP1, RAB11FIP2, RAB14, RAB21, RAB30, RAB3GAP2, RAB3IP, RAB4A, RAB5IF, RABGAP1L, RABGGTB, RABL6, RAC1, RAC2, RACK1, RAD21, RAD23A, RAD23B, RAF1, RALBP1, RALGAPA1, RALGPS2, RAMAC, RAN, RANBP1, RANBP2, RANBP9, RAP1B, RAP2C, RAPGEF2, RASA2, RASSF6, RB1CC1, RBBP4, RBBP6, RBBP7, RBFA, RBM25, RBM26, RBM33, RBM38, RBM39, RBM4, RBM41, RBM5, RBM6, RBM8A, RBMS1, RBMX, RBPJ, RCC2, RCN2, RCOR3, RDX, REPIN1, RER1, RERE, RESF1, REST, RETREG2, REX1BD, REXO2, RFC1, RGS1, RGS16, RHEB, RHOA, RHOB, RHOQ, RIC3, RICTOR, RIF1, RIOX2, RNASEH2B, RNASEH2C, RNASET2, RND3, RNF115, RNF13, RNF187, RNF19A, RNF213, RNF7, RNH1, RNMT, RNPC3, RNPEPL1, RNPS1, RO60, ROCK1, RPA3, RPL10, RPL10A, RPL11, RPL12, RPL13A, RPL14, RPL15, RPL17, RPL18, RPL19, RPL21, RPL22, RPL22L1, RPL23, RPL23A, RPL24, RPL27A, RPL28, RPL29, RPL30, RPL31, RPL32, RPL35, RPL36, RPL36A, RPL37, RPL38, RPL39, RPL4, RPL5, RPL6, RPL7, RPL7A, RPL7L1, RPL8, RPL9, RPLP0, RPLP1, RPN2, RPP25, RPS11, RPS12, RPS13, RPS15, RPS16, RPS17, RPS18, RPS19, RPS19BP1, RPS2, RPS20, RPS21, RPS23, RPS24, RPS26, RPS27, RPS27A, RPS27L, RPS29, RPS3, RPS3A, RPS5, RPS7, RPS8, RPS9, RPSA, RRAGD, RRBP1, RRP12, RRP15, RRP36, RSBN1L, RSF1, RSL1D1, RSL24D1, RSRC2, RSRP1, RTCA, RTCB, RTF1, RTF2, RTN4, RTRAF, RUFY3, RXYLT1, RYBP, S100A10, S100A11, S100A4, S100A8, S100A9, S1PR4, SAMD1, SAMD4B, SAMD9, SAMD9L, SAMSN1, SAP30, SAR1A, SAR1B, SBNO1, SCAF11, SCAMP2, SCAMP5, SCAND1, SCAPER, SCARB2, SCFD1, SCYL2, SDC1, SDCCAG8, SDE2, SDHC, SDHD, SEC11A, SEC11C, SEC14L1, SEC24D, SEC31A, SEC61A1, SEC61B, SEC63, SECISBP2, SECISBP2L, SEL1L, SELENOF, SELENOH, SELENOK, SELENOM, SELENOP, SELENOS, SELENOT, SELENOW, SELPLG, SEM1, SENP6, SERBP1, SERF2, SERINC1, SERINC2, SERINC3, SERP1, SERPINB1, SERPINB6, SESN1, SET, SETBP1, SETD2, SETD5, SETX, SF1, SF3B1, SF3B2, SF3B6, SFMBT2, SFPQ, SFSWAP, SFT2D2, SFXN1, SFXN4, SH3BGRL, SH3GLB2, SH3KBP1, SHC1, SHLD2, SIAH2, SIGMAR1, SIN3A, SINHCAF, SKIL, SKP1, SLAMF7, SLBP, SLC16A7, SLC1A5, SLC20A1, SLC25A3, SLC25A36, SLC25A37, SLC25A4, SLC25A42, SLC25A5, SLC2A4RG, SLC2A5, SLC35E1, SLC38A1, SLC38A2, SLC44A1, SLC4A1, SLC7A1, SLFN13, SLIRP, SLTM, SLU7, SLX9, SMAD2, SMAD5, SMAP2, SMARCA4, SMARCA5, SMARCC1, SMC1A, SMC2, SMC3, SMC4, SMC5, SMCHD1, SMG1, SMIM19, SMIM26, SMIM29, SMIM30, SMIM7, SNCA, SND1, SNF8, SNRK, SNRNP200, SNRNP70, SNRPA1, SNRPC, SNRPD1, SNRPD3, SNRPE, SNRPF, SNU13, SNX29, SNX5, SNX6, SOD1, SON, SOX4, SP100, SP110, SPAG4, SPAG9, SPATS2, SPCS1, SPCS2, SPCS3, SPEN, SPG11, SPG7, SPINT2, SPPL2A, SPPL3, SPTAN1, SPTBN1, SPTLC1, SPTY2D1, SQOR, SQSTM1, SREK1, SRFBP1, SRGAP2, SRI, SRM, SRP14, SRP19, SRP54, SRP72, SRP9, SRPK1, SRPK2, SRPRA, SRPRB, SRRM1, SRRM2, SRSF1, SRSF10, SRSF11, SRSF2, SRSF3, SRSF4, SRSF5, SRSF6, SRSF7, SRSF9, SS18, SS18L2, SSB, SSBP1, SSBP3, SSNA1, SSR1, SSR2, SSR3, ST13, ST3GAL6, ST6GAL1, ST8SIA4, STAG1, STAG2, STARD5, STARD7, STAT1, STAT2, STIM2, STK17B, STK4, STMN1, STMP1, STOML2, STRAP, STRBP, STT3A, STT3B, STUB1, STX16, SUB1, SUCLG1, SUCLG2, SUCO, SUGP2, SULF2, SUMF2, SUMO1, SUMO2, SUMO3, SUPT5H, SURF4, SUZ12, SVIP, SYF2, SYNCRIP, SYNE2, SYNGR2, SYPL1, SYVN1, TACC1, TAF10, TAF15, TAF1D, TAF4B, TAF7, TAF9, TAGLN2, TALDO1, TAP1, TAPBP, TARS1, TASOR, TASOR2, TAX1BP1, TBC1D1, TBC1D15, TBC1D9, TBCA, TBCEL, TBL1XR1, TCEA1, TCEA3, TCEAL3, TCEAL8, TCEAL9, TCERG1, TCF19, TCF3, TCF4, TCIRG1, TECR, TEN1, TENT2, TENT4A, TENT5C, TERF2IP, TET1, TEX264, TFG, TGFB1, TGOLN2, THAP12, THOC2, THOC7, THRAP3, THUMPD1, TIAL1, TIFA, TIMM13, TIMM17A, TIMM8B, TIMP1, TIMP2, TIPARP, TIPRL, TLE3, TLE4, TLE5, TLK1, TLN1, TLNRD1, TM9SF3, TMBIM4, TMBIM6, TMCO1, TMED1, TMED3, TMED4, TMEM106B, TMEM106C, TMEM109, TMEM123, TMEM126A, TMEM126B, TMEM147, TMEM14B, TMEM14C, TMEM161A, TMEM167A, TMEM179B, TMEM18, TMEM203, TMEM208, TMEM223, TMEM238, TMEM243, TMEM248, TMEM256, TMEM258, TMEM259, TMEM38B, TMEM41B, TMEM50A, TMEM87A, TMEM9, TMF1, TMPO, TMSB4X, TMT1A, TMX1, TMX2, TMX4, TNFAIP3, TNFAIP8, TNFRSF17, TNFRSF18, TNFSF10, TNPO1, TNRC6A, TNRC6B, TNS3, TOGARAM1, TOMM20, TOMM22, TOP1, TOP2B, TOR1AIP2, TOR3A, TP53INP1, TPD52, TPGS1, TPI1, TPM3, TPM4, TPR, TPT1, TRA2A, TRA2B, TRABD, TRAM1, TRAM2, TRIM28, TRIM33, TRIM38, TRIM44, TRIM52, TRIM56, TRIM69, TRIR, TRMT112, TRNT1, TRPM7, TSC22D3, TSEN15, TSHZ2, TSNAX, TSPAN3, TSPYL2, TSR3, TSSC4, TSTD1, TTC14, TTC17, TTC3, TTLL7, TUBA1B, TUBA1C, TUBA4A, TUBB, TUBB4B, TUFM, TUT4, TUT7, TXLNA, TXN, TXN2, TXNDC11, TXNDC5, TXNIP, TXNL1, TXNL4A, TYMS, TYROBP, TZMP1, U2SURP, UAP1, UBA2, UBA5, UBA52, UBA6, UBALD2, UBAP2, UBB, UBC, UBE2A, UBE2B, UBE2D2, UBE2D3, UBE2E1, UBE2E3, UBE2G1, UBE2G2, UBE2H, UBE2I, UBE2J1, UBE2K, UBE2M, UBE2N, UBE2Q1, UBE2Q2, UBE2R2, UBE2S, UBE2T, UBE3A, UBQLN1, UBR2, UBR5, UBTF, UBXN1, UBXN4, UCHL1, UCHL5, UFC1, UFD1, UFL1, UFM1, UGCG, UHMK1, ULK3, UNC93B1, UPF3A, UQCC2, UQCC3, UQCR10, UQCR11, UQCRB, UQCRFS1, UQCRH, URI1, USF2, USO1, USP1, USP14, USP15, USP16, USP22, USP3, USP34, USP36, USP47, USP48, USP7, USP8, USP9X, UTP18, UTRN, UVRAG, VAPA, VARS1, VBP1, VCP, VDAC1, VDAC2, VEGFB, VIM, VMA21, VMP1, VOPP1, VPREB3, VPS13A, VPS13C, VPS28, VPS37B, VPS51, VSIR, WAC, WARS1, WASF2, WASHC1, WASHC3, WASHC4, WDR26, WDR33, WDR43, WDR46, WDR83OS, WEE1, WHAMM, WHRN, WIPF1, XAF1, XIAP, XPO1, XRCC5, XRCC6, XRN1, XRN2, XRRA1, YBX1, YIF1A, YIPF3, YIPF5, YME1L1, YPEL3, YPEL5, YTHDC1, YTHDF1, YTHDF2, YWHAB, YWHAE, YWHAH, YWHAQ, YWHAZ, YY1, ZBED5, ZBTB10, ZBTB20, ZBTB38, ZBTB43, ZBTB44, ZBTB7A, ZC3H15, ZCCHC7, ZCCHC8, ZCRB1, ZDHHC12, ZDHHC14, ZFAND5, ZFAND6, ZFC3H1, ZFP36L1, ZFP36L2, ZFTRAF1, ZMAT1, ZMAT3, ZMYND8, ZNF106, ZNF148, ZNF207, ZNF215, ZNF22, ZNF24, ZNF275, ZNF280D, ZNF281, ZNF292, ZNF326, ZNF37A, ZNF451, ZNF518A, ZNF593, ZNF638, ZNF644, ZNF652, ZNF706, ZNF770, ZNF787, ZNF791, ZNF800, ZNF827, ZNF90, ZNRD2, ZNRF2, ZRANB2
Column: 12276_2022_884_MOESM7_ESM.xls-Supplementary_Table_6-Supplementary_Table_6_Differentially_expressed_genes_identified_in_the_MM_cases_compared_to_the_healthy_donors
Caption: TXNIP, and LAMP5 or underexpressed (e.g., CD27) in malignant cells (Fig. 2g; Supplementary Table **6**)  Supplementary Table 6

Paper: PMC9723182
